Source: Rummagene, which extracts columns of genes from supplementary tables. Genes are given as human symbols even where the study used another organism, and not in the table's order.

Genes (50): ABL1, AKT1, ALK, APC, ATM, BRAF, CDH1, CDKN2A, CSF1R, CTNNB1, EGFR, ERBB2, ERBB4, EZH2, FBXW7, FGFR1, FGFR2, FGFR3, FLT3, GNA11, GNAQ, GNAS, HNF1A, HRAS, IDH1, IDH2, JAK2, JAK3, KDR, KIT, KRAS, MET, MLH1, MPL, NOTCH1, NPM1, NRAS, PDGFRA, PIK3CA, PTEN, PTPN11, RB1, RET, SMAD4, SMARCB1, SMO, SRC, STK11, TP53, VHL
Column: srep44700.nxml--Gene_symbol
Caption: as well as a gain of FGFR1, with the primary tumor tissue (Fig. 5; **Table 3**)  CNV analysis of 50 cancer genes in the patient primary tumour versus MUG-Myx2a and MUG-Myx2b cell linesABL1AKT1ALKAPCATMBRAFCDH1CDKN2ACSF1RCTNNB1EGFRERBB2ERBB4EZH2FBXW7FGFR1FGFR2FGFR3FLT3GNA11GNAQGNASHNF1AHRASIDH1IDH2JAK2JAK3KDRKITKRASMETMLH1MPLNOTCH1NPM1NRASPDGFRAPIK3CAPTENPTPN11RB1RETSMAD4SMARCB1SMOSRCSTK11TP53VHL

Paper: PMC5356330
